Paper: PMC6854708 (part 14 of 17)
Source: Rummagene, which extracts columns of genes from supplementary tables. Genes are given as human symbols even where the study used another organism, and not in the table's order.

Column: 12920_2019_586_MOESM8_ESM.xlsx-gene_by_patient-Unnamed_1079
Caption: different sizes of differentially expressed genes for different patients (Fig. 4a and Additional file **8**)  Additional file 8: Table S7. IDASeq analysis
Genes (7): MED8, C2CD4C, GLT8D2, MICALL2, CBR3, SLC7A7, PCDHA9

Column: 12920_2019_586_MOESM8_ESM.xlsx-gene_by_patient-Unnamed_1080
Caption: different sizes of differentially expressed genes for different patients (Fig. 4a and Additional file **8**)  Additional file 8: Table S7. IDASeq analysis
Genes (6): LPCAT1, CHD6, SCGB2A1, LUM, CMAS, CYP39A1

Column: 12920_2019_586_MOESM8_ESM.xlsx-gene_by_patient-Unnamed_1081
Caption: different sizes of differentially expressed genes for different patients (Fig. 4a and Additional file **8**)  Additional file 8: Table S7. IDASeq analysis
Genes (7): ANKRD33B, IDI1, ZSCAN16, TYK2, HNRNPA0, ZNF816, VPS28

Column: 12920_2019_586_MOESM8_ESM.xlsx-gene_by_patient-Unnamed_1082
Caption: different sizes of differentially expressed genes for different patients (Fig. 4a and Additional file **8**)  Additional file 8: Table S7. IDASeq analysis
Genes (7): CPA3, TUBA1A, AK3, SLC1A2, ADRB2, FLVCR2, TVP23B

Column: 12920_2019_586_MOESM8_ESM.xlsx-gene_by_patient-Unnamed_1083
Caption: different sizes of differentially expressed genes for different patients (Fig. 4a and Additional file **8**)  Additional file 8: Table S7. IDASeq analysis
Genes (7): SYDE1, ABCC4, SLPI, PGCKA1, SAA1, TMEM41B, WDR59

Column: 12920_2019_586_MOESM8_ESM.xlsx-gene_by_patient-Unnamed_1084
Caption: different sizes of differentially expressed genes for different patients (Fig. 4a and Additional file **8**)  Additional file 8: Table S7. IDASeq analysis
Genes (7): TFCP2, TUBB4B, GIMAP4, COL6A1, ISM1, SALL4, ZNF808

Column: 12920_2019_586_MOESM8_ESM.xlsx-gene_by_patient-Unnamed_1085
Caption: different sizes of differentially expressed genes for different patients (Fig. 4a and Additional file **8**)  Additional file 8: Table S7. IDASeq analysis
Genes (7): IRAK1BP1, ZDHHC12, MEIOB, ME1, LIMS2, LDHC, NF2

Column: 12920_2019_586_MOESM8_ESM.xlsx-gene_by_patient-Unnamed_1086
Caption: different sizes of differentially expressed genes for different patients (Fig. 4a and Additional file **8**)  Additional file 8: Table S7. IDASeq analysis
Genes (7): PLAA, THEM6, CNTNAP2, ANKRD45, PARD6B, AIF1L, FERMT3

Column: 12920_2019_586_MOESM8_ESM.xlsx-gene_by_patient-Unnamed_1087
Caption: different sizes of differentially expressed genes for different patients (Fig. 4a and Additional file **8**)  Additional file 8: Table S7. IDASeq analysis
Genes (6): PTCD2, DPYSL4, TLR3, OPN3, CD5, TSLP

Column: 12920_2019_586_MOESM8_ESM.xlsx-gene_by_patient-Unnamed_1088
Caption: different sizes of differentially expressed genes for different patients (Fig. 4a and Additional file **8**)  Additional file 8: Table S7. IDASeq analysis
Genes (7): BAZ1A, C8B, VRK3, RAB3D, BPNT1, CASP1, APOBEC3C

Column: 12920_2019_586_MOESM8_ESM.xlsx-gene_by_patient-Unnamed_1089
Caption: different sizes of differentially expressed genes for different patients (Fig. 4a and Additional file **8**)  Additional file 8: Table S7. IDASeq analysis
Genes (7): USP32, BLK, ISLR, BRINP2, HPF1, CEBPG, GLB1L3

Column: 12920_2019_586_MOESM8_ESM.xlsx-gene_by_patient-Unnamed_1090
Caption: different sizes of differentially expressed genes for different patients (Fig. 4a and Additional file **8**)  Additional file 8: Table S7. IDASeq analysis
Genes (7): DNASE1L3, SLC15A2, CYP3A4, EDN1, KCNS3, NDUFB1, COL3A1

Column: 12920_2019_586_MOESM8_ESM.xlsx-gene_by_patient-Unnamed_1091
Caption: different sizes of differentially expressed genes for different patients (Fig. 4a and Additional file **8**)  Additional file 8: Table S7. IDASeq analysis
Genes (6): GIMAP2, CNTN4, TUSC1, MTMR11, DCDC1, ITPR3

Column: 12920_2019_586_MOESM8_ESM.xlsx-gene_by_patient-Unnamed_1092
Caption: different sizes of differentially expressed genes for different patients (Fig. 4a and Additional file **8**)  Additional file 8: Table S7. IDASeq analysis
Genes (6): LNPK, LTK, SIDT1, IL10RA, BCL2L1, LCMT2

Column: 12920_2019_586_MOESM8_ESM.xlsx-gene_by_patient-Unnamed_1093
Caption: different sizes of differentially expressed genes for different patients (Fig. 4a and Additional file **8**)  Additional file 8: Table S7. IDASeq analysis
Genes (7): KRTAP5-2, DIPK2A, RUNX2, RAP1GAP, SHANK2, LUC7L, GPX7

Column: 12920_2019_586_MOESM8_ESM.xlsx-gene_by_patient-Unnamed_1094
Caption: different sizes of differentially expressed genes for different patients (Fig. 4a and Additional file **8**)  Additional file 8: Table S7. IDASeq analysis
Genes (7): TTLL3, MRPL36, VSIG1, LIMA1, SLFN11, SEMA3A, TM7SF2

Column: 12920_2019_586_MOESM8_ESM.xlsx-gene_by_patient-Unnamed_1095
Caption: different sizes of differentially expressed genes for different patients (Fig. 4a and Additional file **8**)  Additional file 8: Table S7. IDASeq analysis
Genes (7): NEGR1, NTN1, MCC, CCSER2, MS4A4A, CCDC17, ARHGAP24

Column: 12920_2019_586_MOESM8_ESM.xlsx-gene_by_patient-Unnamed_1096
Caption: different sizes of differentially expressed genes for different patients (Fig. 4a and Additional file **8**)  Additional file 8: Table S7. IDASeq analysis
Genes (7): RBBP5, CGAS, CYP2B6, C5orf63, SHC3, ZNF426, ADGRD1

Column: 12920_2019_586_MOESM8_ESM.xlsx-gene_by_patient-Unnamed_1097
Caption: different sizes of differentially expressed genes for different patients (Fig. 4a and Additional file **8**)  Additional file 8: Table S7. IDASeq analysis
Genes (6): PDE1C, MPZL3, PCGF5, MARS1, TMEM178A, OLFML2A

Column: 12920_2019_586_MOESM8_ESM.xlsx-gene_by_patient-Unnamed_1098
Caption: different sizes of differentially expressed genes for different patients (Fig. 4a and Additional file **8**)  Additional file 8: Table S7. IDASeq analysis
Genes (7): POGLUT2, ELF4, ACY3, PPP1R3B, MMP16, PAX5, TDRKH

Column: 12920_2019_586_MOESM8_ESM.xlsx-gene_by_patient-Unnamed_1099
Caption: different sizes of differentially expressed genes for different patients (Fig. 4a and Additional file **8**)  Additional file 8: Table S7. IDASeq analysis
Genes (7): BEND4, CDH24, DRGX, VAT1L, CD68, CDC14B, GALNT6

Column: 12920_2019_586_MOESM8_ESM.xlsx-gene_by_patient-Unnamed_1100
Caption: different sizes of differentially expressed genes for different patients (Fig. 4a and Additional file **8**)  Additional file 8: Table S7. IDASeq analysis
Genes (7): BICRAL, SIGLEC8, SH3BP1, CX3CR1, SERPINA3, WNT3, TPGS2

Column: 12920_2019_586_MOESM8_ESM.xlsx-gene_by_patient-Unnamed_1101
Caption: different sizes of differentially expressed genes for different patients (Fig. 4a and Additional file **8**)  Additional file 8: Table S7. IDASeq analysis
Genes (7): PAN3, ARMC1, CPLANE1, PTCH1, SLC35B4, CSTF2T, IVNS1ABP

Column: 12920_2019_586_MOESM8_ESM.xlsx-gene_by_patient-Unnamed_1102
Caption: different sizes of differentially expressed genes for different patients (Fig. 4a and Additional file **8**)  Additional file 8: Table S7. IDASeq analysis
Genes (7): GPR37L1, ETS1, SPSB1, HOMER2, SRRM2, CCDC93, IMPA1

Column: 12920_2019_586_MOESM8_ESM.xlsx-gene_by_patient-Unnamed_1103
Caption: different sizes of differentially expressed genes for different patients (Fig. 4a and Additional file **8**)  Additional file 8: Table S7. IDASeq analysis
Genes (7): ANLN, CTSC, RMDN1, HORMAD2, PAPSS1, CD300LB, SLC7A9

Column: 12920_2019_586_MOESM8_ESM.xlsx-gene_by_patient-Unnamed_1104
Caption: different sizes of differentially expressed genes for different patients (Fig. 4a and Additional file **8**)  Additional file 8: Table S7. IDASeq analysis
Genes (6): FNIP2, WFDC1, ILDR1, FZD8, NLGN1, ZDHHC9

Column: 12920_2019_586_MOESM8_ESM.xlsx-gene_by_patient-Unnamed_1105
Caption: different sizes of differentially expressed genes for different patients (Fig. 4a and Additional file **8**)  Additional file 8: Table S7. IDASeq analysis
Genes (6): ACLY, IRF7, NCAPG2, LETM1, NID2, PTPRH

Column: 12920_2019_586_MOESM8_ESM.xlsx-gene_by_patient-Unnamed_1106
Caption: different sizes of differentially expressed genes for different patients (Fig. 4a and Additional file **8**)  Additional file 8: Table S7. IDASeq analysis
Genes (6): PINK1, JAK2, HMGA2, TMEM243, GALNT2, HEPHL1

Column: 12920_2019_586_MOESM8_ESM.xlsx-gene_by_patient-Unnamed_1107
Caption: different sizes of differentially expressed genes for different patients (Fig. 4a and Additional file **8**)  Additional file 8: Table S7. IDASeq analysis
Genes (7): RBM28, NIPAL2, PLEKHG1, MAFA, RXFP1, PRDM5, TBX4

Column: 12920_2019_586_MOESM8_ESM.xlsx-gene_by_patient-Unnamed_1108
Caption: different sizes of differentially expressed genes for different patients (Fig. 4a and Additional file **8**)  Additional file 8: Table S7. IDASeq analysis
Genes (7): NCAPH, DNMT3L, TACC1, ZNF706, SLC7A1, RPS6KC1, MID2

Column: 12920_2019_586_MOESM8_ESM.xlsx-gene_by_patient-Unnamed_1109
Caption: different sizes of differentially expressed genes for different patients (Fig. 4a and Additional file **8**)  Additional file 8: Table S7. IDASeq analysis
Genes (7): ATPSCKMT, PSMB2, PIM2, LPCAT4, GAPDH, NPC2, RNLS

Column: 12920_2019_586_MOESM8_ESM.xlsx-gene_by_patient-Unnamed_1110
Caption: different sizes of differentially expressed genes for different patients (Fig. 4a and Additional file **8**)  Additional file 8: Table S7. IDASeq analysis
Genes (7): ZSWIM6, GYG2, CA8, AHRR, PTPN6, ITGB2, ITGAD

Column: 12920_2019_586_MOESM8_ESM.xlsx-gene_by_patient-Unnamed_1111
Caption: different sizes of differentially expressed genes for different patients (Fig. 4a and Additional file **8**)  Additional file 8: Table S7. IDASeq analysis
Genes (7): ZNF431, RGSL1, COX6A2, GRIP1, BCL9L, EFNA3, TTC7A

Column: 12920_2019_586_MOESM8_ESM.xlsx-gene_by_patient-Unnamed_1112
Caption: different sizes of differentially expressed genes for different patients (Fig. 4a and Additional file **8**)  Additional file 8: Table S7. IDASeq analysis
Genes (7): NDUFA1, KIF14, SLC35B3, NCEH1, SSTR1, CYTH4, RHPN2

Column: 12920_2019_586_MOESM8_ESM.xlsx-gene_by_patient-Unnamed_1113
Caption: different sizes of differentially expressed genes for different patients (Fig. 4a and Additional file **8**)  Additional file 8: Table S7. IDASeq analysis
Genes (7): CFAP47, PKP3, DPYSL2, VWCE, ZNF600, CLCN4, PTH1R

Column: 12920_2019_586_MOESM8_ESM.xlsx-gene_by_patient-Unnamed_1114
Caption: different sizes of differentially expressed genes for different patients (Fig. 4a and Additional file **8**)  Additional file 8: Table S7. IDASeq analysis
Genes (6): SLC4A11, COL1A2, SPINK1, TPST2, RAB2A, RORB

Column: 12920_2019_586_MOESM8_ESM.xlsx-gene_by_patient-Unnamed_1115
Caption: different sizes of differentially expressed genes for different patients (Fig. 4a and Additional file **8**)  Additional file 8: Table S7. IDASeq analysis
Genes (5): SLC8A1, TCP1, ECM1, ADRB1, ZFPM2

Column: 12920_2019_586_MOESM8_ESM.xlsx-gene_by_patient-Unnamed_1116
Caption: different sizes of differentially expressed genes for different patients (Fig. 4a and Additional file **8**)  Additional file 8: Table S7. IDASeq analysis
Genes (7): SORBS2, ALPK3, EFNA5, PRKAB2, RAPGEF4, ZRANB1, MLIP

Column: 12920_2019_586_MOESM8_ESM.xlsx-gene_by_patient-Unnamed_1117
Caption: different sizes of differentially expressed genes for different patients (Fig. 4a and Additional file **8**)  Additional file 8: Table S7. IDASeq analysis
Genes (7): MPPED1, ERCC6L, IKZF1, NR1I3, CIC, REEP6, IQCN

Column: 12920_2019_586_MOESM8_ESM.xlsx-gene_by_patient-Unnamed_1118
Caption: different sizes of differentially expressed genes for different patients (Fig. 4a and Additional file **8**)  Additional file 8: Table S7. IDASeq analysis
Genes (7): GALNT5, NCOA7, KLHL5, CEBPD, MTRR, SPECC1, RASAL2

Column: 12920_2019_586_MOESM8_ESM.xlsx-gene_by_patient-Unnamed_1119
Caption: different sizes of differentially expressed genes for different patients (Fig. 4a and Additional file **8**)  Additional file 8: Table S7. IDASeq analysis
Genes (7): SLFN5, PI3, RGS10, OTULIN, BRWD3, MAEL, PSEN2

Column: 12920_2019_586_MOESM8_ESM.xlsx-gene_by_patient-Unnamed_1120
Caption: different sizes of differentially expressed genes for different patients (Fig. 4a and Additional file **8**)  Additional file 8: Table S7. IDASeq analysis
Genes (7): LILRB1, SAR1B, SEC14L5, IL4I1, KCNJ5, PIGS, MAP4K4

Column: 12920_2019_586_MOESM8_ESM.xlsx-gene_by_patient-Unnamed_1121
Caption: different sizes of differentially expressed genes for different patients (Fig. 4a and Additional file **8**)  Additional file 8: Table S7. IDASeq analysis
Genes (7): CH25H, C1QTNF8, ALG3, VPS25, ZNF557, ZNF703, NKD2

Column: 12920_2019_586_MOESM8_ESM.xlsx-gene_by_patient-Unnamed_1122
Caption: different sizes of differentially expressed genes for different patients (Fig. 4a and Additional file **8**)  Additional file 8: Table S7. IDASeq analysis
Genes (7): LPAR1, MRPS5, CLEC7A, NSA2, AKT3, PCDHA5, SNAI1

Column: 12920_2019_586_MOESM8_ESM.xlsx-gene_by_patient-Unnamed_1123
Caption: different sizes of differentially expressed genes for different patients (Fig. 4a and Additional file **8**)  Additional file 8: Table S7. IDASeq analysis
Genes (6): CYP3A5, SLC2A1, CD86, PCDHGA10, LRRC66, RNF130

Column: 12920_2019_586_MOESM8_ESM.xlsx-gene_by_patient-Unnamed_1124
Caption: different sizes of differentially expressed genes for different patients (Fig. 4a and Additional file **8**)  Additional file 8: Table S7. IDASeq analysis
Genes (7): CABYR, POLR3G, CHST1, PGGT1B, SECISBP2, ZBTB7C, NDUFAF4

Column: 12920_2019_586_MOESM8_ESM.xlsx-gene_by_patient-Unnamed_1125
Caption: different sizes of differentially expressed genes for different patients (Fig. 4a and Additional file **8**)  Additional file 8: Table S7. IDASeq analysis
Genes (7): CLCNKA, GMPR, TEX9, SLC35B2, RBMS1, UBE2L6, CXCL13

Column: 12920_2019_586_MOESM8_ESM.xlsx-gene_by_patient-Unnamed_1126
Caption: different sizes of differentially expressed genes for different patients (Fig. 4a and Additional file **8**)  Additional file 8: Table S7. IDASeq analysis
Genes (7): CLEC17A, NOCT, INSIG1, SEMA4G, ISLR, IL10RA, PKM

Column: 12920_2019_586_MOESM8_ESM.xlsx-gene_by_patient-Unnamed_1127
Caption: different sizes of differentially expressed genes for different patients (Fig. 4a and Additional file **8**)  Additional file 8: Table S7. IDASeq analysis
Genes (6): ACO2, TCL1A, UBA7, RPL23A, FAM3C, ECHS1

Column: 12920_2019_586_MOESM8_ESM.xlsx-gene_by_patient-Unnamed_1128
Caption: different sizes of differentially expressed genes for different patients (Fig. 4a and Additional file **8**)  Additional file 8: Table S7. IDASeq analysis
Genes (6): LAIR1, NCALD, MBNL2, CEP131, TSHZ2, ARL2BP

Column: 12920_2019_586_MOESM8_ESM.xlsx-gene_by_patient-Unnamed_1129
Caption: different sizes of differentially expressed genes for different patients (Fig. 4a and Additional file **8**)  Additional file 8: Table S7. IDASeq analysis
Genes (7): MRPS14, SLC1A5, VGLL3, FGG, DNAJC22, MZF1, HSPG2

Column: 12920_2019_586_MOESM8_ESM.xlsx-gene_by_patient-Unnamed_1130
Caption: different sizes of differentially expressed genes for different patients (Fig. 4a and Additional file **8**)  Additional file 8: Table S7. IDASeq analysis
Genes (7): SDC3, AGPAT3, TMEM141, SERAC1, ADAM9, LHX6, ADAP2

Column: 12920_2019_586_MOESM8_ESM.xlsx-gene_by_patient-Unnamed_1131
Caption: different sizes of differentially expressed genes for different patients (Fig. 4a and Additional file **8**)  Additional file 8: Table S7. IDASeq analysis
Genes (7): C5, BNIP1, TRPM6, GNAT1, MYADM, MARCHF9, SULT1B1

Column: 12920_2019_586_MOESM8_ESM.xlsx-gene_by_patient-Unnamed_1132
Caption: different sizes of differentially expressed genes for different patients (Fig. 4a and Additional file **8**)  Additional file 8: Table S7. IDASeq analysis
Genes (7): CFAP91, CIB1, DBF4, CLIC2, DNAH5, GSTA2, CCDC28B

Column: 12920_2019_586_MOESM8_ESM.xlsx-gene_by_patient-Unnamed_1133
Caption: different sizes of differentially expressed genes for different patients (Fig. 4a and Additional file **8**)  Additional file 8: Table S7. IDASeq analysis
Genes (7): STX4, PROX1, PDZD2, IQGAP1, RADX, MEDAG, TLR1

Column: 12920_2019_586_MOESM8_ESM.xlsx-gene_by_patient-Unnamed_1134
Caption: different sizes of differentially expressed genes for different patients (Fig. 4a and Additional file **8**)  Additional file 8: Table S7. IDASeq analysis
Genes (6): APOBEC3D, CD70, ORC2, MAML3, IFIT1, EXTL1

Column: 12920_2019_586_MOESM8_ESM.xlsx-gene_by_patient-Unnamed_1135
Caption: different sizes of differentially expressed genes for different patients (Fig. 4a and Additional file **8**)  Additional file 8: Table S7. IDASeq analysis
Genes (7): RABGAP1L, TGFB1, SLC25A13, COL11A1, AOX1, PCOLCE2, FMN1

Column: 12920_2019_586_MOESM8_ESM.xlsx-gene_by_patient-Unnamed_1136
Caption: different sizes of differentially expressed genes for different patients (Fig. 4a and Additional file **8**)  Additional file 8: Table S7. IDASeq analysis
Genes (6): IL33R, USP36, ITGA9, SMIM20, LGALS3BP, IGFBP6

Column: 12920_2019_586_MOESM8_ESM.xlsx-gene_by_patient-Unnamed_1137
Caption: different sizes of differentially expressed genes for different patients (Fig. 4a and Additional file **8**)  Additional file 8: Table S7. IDASeq analysis
Genes (7): SLC1A5, BEX4, EFNA1, MARK4, SELENOO, STARD4, DDAH2

Column: 12920_2019_586_MOESM8_ESM.xlsx-gene_by_patient-Unnamed_1138
Caption: different sizes of differentially expressed genes for different patients (Fig. 4a and Additional file **8**)  Additional file 8: Table S7. IDASeq analysis
Genes (6): SLC38A6, WDR19, RFC1, CT83, ADAMTS1, MUC17

Column: 12920_2019_586_MOESM8_ESM.xlsx-gene_by_patient-Unnamed_1139
Caption: different sizes of differentially expressed genes for different patients (Fig. 4a and Additional file **8**)  Additional file 8: Table S7. IDASeq analysis
Genes (7): PCDH15, DUS1L, TMEM229B, GLI1, DENND10, TACO1, SLITRK1

Column: 12920_2019_586_MOESM8_ESM.xlsx-gene_by_patient-Unnamed_1140
Caption: different sizes of differentially expressed genes for different patients (Fig. 4a and Additional file **8**)  Additional file 8: Table S7. IDASeq analysis
Genes (7): ZDHHC20, FBXW7, ASGR2, CLN3, PRC1, DBT, PSORS1C1

Column: 12920_2019_586_MOESM8_ESM.xlsx-gene_by_patient-Unnamed_1141
Caption: different sizes of differentially expressed genes for different patients (Fig. 4a and Additional file **8**)  Additional file 8: Table S7. IDASeq analysis
Genes (7): MAB21L4, MSANTD1, SUSD6, MRPL40, NOL4L, KIF4A, KIFC1

Column: 12920_2019_586_MOESM8_ESM.xlsx-gene_by_patient-Unnamed_1142
Caption: different sizes of differentially expressed genes for different patients (Fig. 4a and Additional file **8**)  Additional file 8: Table S7. IDASeq analysis
Genes (7): FSTL3, TTK, LRRC7, WASHC2A, FPGS, PPFIBP1, ZNF737

Column: 12920_2019_586_MOESM8_ESM.xlsx-gene_by_patient-Unnamed_1143
Caption: different sizes of differentially expressed genes for different patients (Fig. 4a and Additional file **8**)  Additional file 8: Table S7. IDASeq analysis
Genes (7): VSIR, AIFM1, HTRA3, RASSF6, HRH1, MAPKBP1, KIF24

Column: 12920_2019_586_MOESM8_ESM.xlsx-gene_by_patient-Unnamed_1144
Caption: different sizes of differentially expressed genes for different patients (Fig. 4a and Additional file **8**)  Additional file 8: Table S7. IDASeq analysis
Genes (7): PCDH18, PRSS23, IGSF21, STARD13, MARK4, CCR6, WDR36

Column: 12920_2019_586_MOESM8_ESM.xlsx-gene_by_patient-Unnamed_1145
Caption: different sizes of differentially expressed genes for different patients (Fig. 4a and Additional file **8**)  Additional file 8: Table S7. IDASeq analysis
Genes (7): COL16A1, ZNF384, FAM219A, EVC, CDC50B, DHX8, ZC3H6

Column: 12920_2019_586_MOESM8_ESM.xlsx-gene_by_patient-Unnamed_1146
Caption: different sizes of differentially expressed genes for different patients (Fig. 4a and Additional file **8**)  Additional file 8: Table S7. IDASeq analysis
Genes (7): OR51E1, ITPR1, IL1R1, ADAM15, FMNL2, GATA2, NHERF1

Column: 12920_2019_586_MOESM8_ESM.xlsx-gene_by_patient-Unnamed_1147
Caption: different sizes of differentially expressed genes for different patients (Fig. 4a and Additional file **8**)  Additional file 8: Table S7. IDASeq analysis
Genes (6): BOLA3, ABHD3, SERPINH1, PLCZ1, ZNF146, SP8

Column: 12920_2019_586_MOESM8_ESM.xlsx-gene_by_patient-Unnamed_1148
Caption: different sizes of differentially expressed genes for different patients (Fig. 4a and Additional file **8**)  Additional file 8: Table S7. IDASeq analysis
Genes (7): ANXA4, CDC42EP4, BTG2, INTS2, MPEG1, EVI2A, RB1CC1

Column: 12920_2019_586_MOESM8_ESM.xlsx-gene_by_patient-Unnamed_1149
Caption: different sizes of differentially expressed genes for different patients (Fig. 4a and Additional file **8**)  Additional file 8: Table S7. IDASeq analysis
Genes (7): C6orf141, RPRD1A, SHROOM4, ABCB8, TMEM178B, ADGRB2, ZNF785

Column: 12920_2019_586_MOESM8_ESM.xlsx-gene_by_patient-Unnamed_1150
Caption: different sizes of differentially expressed genes for different patients (Fig. 4a and Additional file **8**)  Additional file 8: Table S7. IDASeq analysis
Genes (7): CDH26, EREG, CHMP1B, FBXO25, PBX1, SPSB1, FBXO46

Column: 12920_2019_586_MOESM8_ESM.xlsx-gene_by_patient-Unnamed_1151
Caption: different sizes of differentially expressed genes for different patients (Fig. 4a and Additional file **8**)  Additional file 8: Table S7. IDASeq analysis
Genes (7): GPSM3, AKAP7, MED25, TEK, ZBTB49, SOX6, BSG

Column: 12920_2019_586_MOESM8_ESM.xlsx-gene_by_patient-Unnamed_1152
Caption: different sizes of differentially expressed genes for different patients (Fig. 4a and Additional file **8**)  Additional file 8: Table S7. IDASeq analysis
Genes (6): ARHGAP9, DENND3, FSCN1, UGT1A6, SLC5A9, COA5

Column: 12920_2019_586_MOESM8_ESM.xlsx-gene_by_patient-Unnamed_1153
Caption: different sizes of differentially expressed genes for different patients (Fig. 4a and Additional file **8**)  Additional file 8: Table S7. IDASeq analysis
Genes (7): SNAPC1, AMPH, PLAT, KIF26B, LRP4, RBPMS2, BDH2

Column: 12920_2019_586_MOESM8_ESM.xlsx-gene_by_patient-Unnamed_1154
Caption: different sizes of differentially expressed genes for different patients (Fig. 4a and Additional file **8**)  Additional file 8: Table S7. IDASeq analysis
Genes (7): SEPHS2, ZNF273, CALU, FAM227A, PPP6R2, PTPRCAP, HMGCL

Column: 12920_2019_586_MOESM8_ESM.xlsx-gene_by_patient-Unnamed_1155
Caption: different sizes of differentially expressed genes for different patients (Fig. 4a and Additional file **8**)  Additional file 8: Table S7. IDASeq analysis
Genes (7): C19orf25, CXCR1, ZNF790, KIF2A, IDO2, CLIC2, RBBP6

Column: 12920_2019_586_MOESM8_ESM.xlsx-gene_by_patient-Unnamed_1156
Caption: different sizes of differentially expressed genes for different patients (Fig. 4a and Additional file **8**)  Additional file 8: Table S7. IDASeq analysis
Genes (7): PDK3, N4BP2L1, GPR141, HDDC2, TM4SF1, GREB1, RGS9

Column: 12920_2019_586_MOESM8_ESM.xlsx-gene_by_patient-Unnamed_1157
Caption: different sizes of differentially expressed genes for different patients (Fig. 4a and Additional file **8**)  Additional file 8: Table S7. IDASeq analysis
Genes (7): EXOC3L4, P2RY12, NAA35, TFPI, HOXA9, AKR1C4, ROBO1

Column: 12920_2019_586_MOESM8_ESM.xlsx-gene_by_patient-Unnamed_1158
Caption: different sizes of differentially expressed genes for different patients (Fig. 4a and Additional file **8**)  Additional file 8: Table S7. IDASeq analysis
Genes (7): CUX2, PKD2, EDEM3, FBXO44, CR2, BAG3, KIAA0513

Column: 12920_2019_586_MOESM8_ESM.xlsx-gene_by_patient-Unnamed_1159
Caption: different sizes of differentially expressed genes for different patients (Fig. 4a and Additional file **8**)  Additional file 8: Table S7. IDASeq analysis
Genes (7): EXOC8, MYC, CCNB1IP1, AKNA, NCF4, MMP7, FERMT2

Column: 12920_2019_586_MOESM8_ESM.xlsx-gene_by_patient-Unnamed_1160
Caption: different sizes of differentially expressed genes for different patients (Fig. 4a and Additional file **8**)  Additional file 8: Table S7. IDASeq analysis
Genes (7): ACAT1, MT1A, INO80E, CEP112, SDR42E1, MARCKSL1, ARSI

Column: 12920_2019_586_MOESM8_ESM.xlsx-gene_by_patient-Unnamed_1161
Caption: different sizes of differentially expressed genes for different patients (Fig. 4a and Additional file **8**)  Additional file 8: Table S7. IDASeq analysis
Genes (7): COMT, ZNF426, MZB1, TNFAIP3, KIF21B, APOC3, ZFP62

Column: 12920_2019_586_MOESM8_ESM.xlsx-gene_by_patient-Unnamed_1162
Caption: different sizes of differentially expressed genes for different patients (Fig. 4a and Additional file **8**)  Additional file 8: Table S7. IDASeq analysis
Genes (7): LIFR, FAM161A, MYDGF, CHST15, ST8SIA1, UNC93A, RHOD

Column: 12920_2019_586_MOESM8_ESM.xlsx-gene_by_patient-Unnamed_1163
Caption: different sizes of differentially expressed genes for different patients (Fig. 4a and Additional file **8**)  Additional file 8: Table S7. IDASeq analysis
Genes (5): KIF27, MOGAT2, DOCK11, PCCB, PRKCA

Column: 12920_2019_586_MOESM8_ESM.xlsx-gene_by_patient-Unnamed_1164
Caption: different sizes of differentially expressed genes for different patients (Fig. 4a and Additional file **8**)  Additional file 8: Table S7. IDASeq analysis
Genes (7): NMNAT3, CCL21, AQP9, TMEM200A, ARHGEF17, SOX12, COA3

Column: 12920_2019_586_MOESM8_ESM.xlsx-gene_by_patient-Unnamed_1165
Caption: different sizes of differentially expressed genes for different patients (Fig. 4a and Additional file **8**)  Additional file 8: Table S7. IDASeq analysis
Genes (6): ROR2, VIRMA, PRPSAP1, GRAMD4, ZNF99, BAAT

Column: 12920_2019_586_MOESM8_ESM.xlsx-gene_by_patient-Unnamed_1166
Caption: different sizes of differentially expressed genes for different patients (Fig. 4a and Additional file **8**)  Additional file 8: Table S7. IDASeq analysis
Genes (7): TRAK1, SPINT1, PARD6G, APOA4, SQLE, SREK1IP1, C1orf116

Column: 12920_2019_586_MOESM8_ESM.xlsx-gene_by_patient-Unnamed_1167
Caption: different sizes of differentially expressed genes for different patients (Fig. 4a and Additional file **8**)  Additional file 8: Table S7. IDASeq analysis
Genes (7): SHISA3, ISCU, PTPRO, MYO10, ASCC1, H2BC5, TMEM192

Column: 12920_2019_586_MOESM8_ESM.xlsx-gene_by_patient-Unnamed_1168
Caption: different sizes of differentially expressed genes for different patients (Fig. 4a and Additional file **8**)  Additional file 8: Table S7. IDASeq analysis
Genes (7): MMP14, S100A16, ZNF607, MUC19, PDCD1LG2, C3orf80, H2BC26

Column: 12920_2019_586_MOESM8_ESM.xlsx-gene_by_patient-Unnamed_1169
Caption: different sizes of differentially expressed genes for different patients (Fig. 4a and Additional file **8**)  Additional file 8: Table S7. IDASeq analysis
Genes (7): ZNRF2, SP5, FFAR2, IL32, PIWIL4, AMACR, PLSCR4

Column: 12920_2019_586_MOESM8_ESM.xlsx-gene_by_patient-Unnamed_1170
Caption: different sizes of differentially expressed genes for different patients (Fig. 4a and Additional file **8**)  Additional file 8: Table S7. IDASeq analysis
Genes (7): DMTN, PSAT1, EFNB2, ATP6V0D1, TREM2, SPATA24, ULBP1

Column: 12920_2019_586_MOESM8_ESM.xlsx-gene_by_patient-Unnamed_1171
Caption: different sizes of differentially expressed genes for different patients (Fig. 4a and Additional file **8**)  Additional file 8: Table S7. IDASeq analysis
Genes (6): GSTM3, TTLL2, POLR3K, GABBR2, EBF2, ANKRD30A

Column: 12920_2019_586_MOESM8_ESM.xlsx-gene_by_patient-Unnamed_1172
Caption: different sizes of differentially expressed genes for different patients (Fig. 4a and Additional file **8**)  Additional file 8: Table S7. IDASeq analysis
Genes (7): HGD, DEFB132, KIF15, SMC2, TMEM74, ADD2, SUPT5H
